Paper: PMC12022250
Source: Rummagene, which extracts columns of genes from supplementary tables. Genes are given as human symbols even where the study used another organism, and not in the table's order.

Column: 41419_2025_7660_MOESM2_ESM.docx-3-Gene_Symbol
Genes (38): ACTL10, ANKH, ANO5, ARSJ, ASPRV1, BMPER, CHST1, CIDEB, COMMD3-BMI1, CPNE5, CPNE8, CRACR2A, FAR2, FMN2, GAD1, GREM2, HLA-DQB1, HNF4G, IQGAP2, LAMC2, LINC02210-CRHR1, LPAR3, LRRC8C, PCDH9, PRKG1, PTGES3L-AARSD1, RAB39A, RAI2, RORB, SCD5, SH3TC1, SNTB1, SOX5, STEAP1, TNFRSF6B, TSPYL5, ZNF22, ZNF512
